Source: Rummagene, which extracts columns of genes from supplementary tables. Genes are given as human symbols even where the study used another organism, and not in the table's order.

Genes (25): ACO2, ATP5F1D, BPGM, COX6A1, DNM1L, FOXK1, GAPDH, HK2, KITLG, LAMP1, LDHA, LRRC4, MAP1LC3A, MDH1, MFN2, MPC2, NDUFA11, OGDH, PFKFB3, PGAM1, PHGDH, SDHB, SQSTM1, UQCR10, YAP1
Column: ADVS-12-2417717-s001.docx-0-Gene

Paper: PMC12199380
